Source: Rummagene, which extracts columns of genes from supplementary tables. Genes are given as human symbols even where the study used another organism, and not in the table's order.

Genes (5): BEND4, CNIH3, OPRM1, RGMA, STAB2
Column: v1.xml-Table_4-Related_Gene

Paper: PMC7736461
